Paper: PMC5220399
Gene lists read by software from the paper's tables and supplementary files (Rummagene). Names were converted to human gene symbols, whatever the organism studied; row order is not kept.

Column: main.nxml--Depot
Caption: HAND2, HOXC6, PPARG, sorbin and SH3 domain containing 2 (SORBS2), CD36, and CLDN1 (all **Table 4**)  In-silico replication of methylation dataReplication ItalyBCKDHBETV6HSD17B8NEDD4LNET1SETMARTJP2C11orf45DHRS9C8orf46FAM46AGPR137BHOXA10IL4I1IQGAP2LAPTM5LHCGRRUNX1SLAMF8ACACAC9orf24CPEDHRS4L2DTNADUSP22FMO2FRMD1KIAA1217LGALS12NDNOR51E1SORBS2AQP9ASTN1CYFIP2HAS1KCTD8NKX3-2SERPINE2WT1WT1-ASWWC1
Genes (38): APMAP, AQP9, ATP6V1B2, BCKDHB, CASQ2, CD9, CD99L2, CPE, CYFIP2, DSP, DUSP22, EPDR1, EXOSC7, GOLGA6L4, GPR137B, HCK, HSD17B8, KCNT2, KCTD8, KIAA1217, MMRN1, NEDD4L, NET1, NKX3-2, RGS1, RTN1, RUNX1, SAT1, SERPINE2, SETMAR, SLC2A5, TENT5A, THNSL2, TLE1, TNFRSF21, TTLL7, VAV3, VXN

Column: main.nxml--Unnamed_0
Genes (30): AFF3, ANGPT1, ANGPTL7, ANXA1, AOC3, BHMT, CKMT1A, CKMT1B, CLDN1, COL12A1, CPE, DEFB1, EMX2, GREM1, GSDME, HAND2, HOXC6, MEOX1, OLFML1, PAMR1, PAPPA, PFKM, PHLDB1, PNMA2, PPARG, SAT1, SORBS2, SORT1, TCF21, TMEM139

Column: main.nxml--SAT
Genes (44): AFF3, ANGPT1, ANGPTL7, ANXA1, AOC3, BHMT, CCN5, CD36, CDH13, CKMT1A, CKMT1B, CLDN1, COL12A1, CPE, DEFB1, EMX2, EPB41L1, EPDR1, EXOSC7, FAM25C, G0S2, GREM1, GSDME, HAND2, HOXC6, HOXC8, LHX6, MEOX1, MGLL, MMRN1, NRN1, NTRK2, OLFML1, PAMR1, PAPPA, PDZD2, PFKM, PHLDB1, PPARG, PRXL2A, SORBS2, TCF21, TMEM139, TPGS2

Column: main.nxml--Obese
Genes (44): AFF3, ANGPT1, ANGPTL7, ANXA1, AOC3, BHMT, CCN5, CD36, CDH13, CKMT1A, CKMT1B, CLDN1, COL12A1, CPE, DEFB1, EMX2, EPB41L1, EPDR1, EXOSC7, FAM25C, G0S2, GREM1, GSDME, HAND2, HOXC6, HOXC8, LHX6, MEOX1, MGLL, MMRN1, NRN1, NTRK2, OLFML1, PAMR1, PAPPA, PDZD2, PFKM, PHLDB1, PNMA2, PPARG, PRXL2A, SORBS2, TCF21, TMEM139

Column: main.nxml--Unnamed_2
Genes (9): CD36, CLDN1, DMRT2, DMRT3, HAND2, HOXC6, PPARG, SORBS2, TBX15

Column: main.nxml--Unnamed_3
Genes (84): ACACA, AIF1, APMAP, AQP9, ASTN1, ATP6V1B2, BCAT1, BCKDHB, CASQ2, CD9, CD99L2, CEP55, COL4A5, CPE, CS, CYFIP2, DENND2A, DHRS4L2, DHRS9, DSP, DTNA, DUSP22, EPDR1, ETV6, EXOSC7, FMO2, FRMD1, GASK1B, GOLGA6L4, GPR137B, HAS1, HCK, HK3, HLA-DRA, HOXA10, HSD17B8, IL4I1, IQGAP2, ITGB1BP1, KCNT2, KCTD8, KIAA1217, LAMA2, LAPTM5, LGALS12, LHCGR, MMRN1, MNDA, NDN, NEDD4L, NET1, NKX3-2, NPL, NTRK2, OR51E1, PAPPA, PCK1, PLAC8, RGS1, RTN1, RUNX1, SERPINE2, SETMAR, SLAMF8, SLC1A4, SLC27A2, SLC2A5, SORBS2, SPMIP6, SPP1, SPRED1, SPX, STMN2, SYN1, TENT5A, THNSL2, TJP2, TLE1, TNFRSF21, TTLL7, VAV3, VXN, WT1, WWC1

Column: main.nxml--Unnamed_4
Genes (40): ACACA, AQP9, ASTN1, BCKDHB, CPE, CYFIP2, DHRS4L2, DHRS9, DTNA, DUSP22, ETV6, FMO2, FRMD1, GPR137B, HAS1, HOXA10, HSD17B8, IL4I1, IQGAP2, KCTD8, KIAA1217, LAPTM5, LGALS12, LHCGR, NDN, NEDD4L, NET1, NKX3-2, OR51E1, RUNX1, SERPINE2, SETMAR, SLAMF8, SORBS2, SPMIP6, TENT5A, TJP2, VXN, WT1, WWC1
